Paper: PMC5918195
Source: Rummagene, which extracts columns of genes from supplementary tables. Genes are given as human symbols even where the study used another organism, and not in the table's order.

Column: mmc3.csv--ensembl_gene_id; mmc3.csv--symbol
Caption: List of Genes Differentially Expressed between CD31Neg and CD31Int Populations, Related to Figure 4, **Table S6. List of Genes Differentially Expressed between CD31Int and CD31Lo Populations, Related to Figure 4**  Table S6. List of Genes Differentially Expressed between CD31Int and CD31Lo Populations, Related to Figure 4
Genes (12): AMZ1, LINGO2, CSMD2, GREM2, SPP1, IP6K3, EPHB3, RAMP1, HOXD11, SCUBE3, MUC12, FAM180A
